Paper: PMC10028068
Gene lists read by software from the paper's tables and supplementary files (Rummagene). Names were converted to human gene symbols, whatever the organism studied; row order is not kept.

Column: CAM4-12-5195-s004.docx-0-Gene
Caption: Mutational profiles varied in different BC subtypes as shown in Figure **S1**  Table S1. Table S2. Table S3. Table S4  Click here for additional data file
Genes (42): AKT3 COL1A1 IGF1R CD79B ADGRA2 TIE1 PDGFB EPHA3 MYB GATA3 RNF43 NTRK3 RAD52 QKI NF1 VEGFA MTOR MAP3K13 RB1 H3-3A KDM5C EPHA5 CAMTA1 RUNX1T1 GNA13 SMAD4 TPMT FH DDR2 CRBN NRAS RAD51C AKT1 TMPRSS2 ZNF703 PRKAR1A MYCL BRIP1 ETV6 SOX10 NFIB ERG
